Paper: PMC3676637
Source: Rummagene, which extracts columns of genes from supplementary tables. Genes are given as human symbols even where the study used another organism, and not in the table's order.

Column: 13577_2012_Article_53.nxml--Gene
Caption: carried out in the primary and metastatic tumors, eight candidate proteins were selected (Table **3**)  Protein expression profile of the primary and metastatic tumorsMetastatic tumorsCeCTPI1ENO1ATP5ATUBBRPL7MYL6TAGLN2PEBP1
Genes (7): ENO1 MYL6 PEBP1 RPL7 TAGLN2 TPI1 TUBB
